Paper: PMC8066013
Gene lists read by software from the paper's tables and supplementary files (Rummagene). Names were converted to human gene symbols, whatever the organism studied; row order is not kept.

Column: metabolites-11-00216.nxml--Nomenclature
Caption: IV (HDAC11) on the basis of phylogenetic analysis and sequence similarity to yeast factors (**Table 2**)  Lysine deacetylases (KDACs/HDACs) family and aberration in canerHDAC1HDAC2HDAC3HDAC8HDAC4HDAC5HDAC7HDAC9HDAC6HDAC10SIRT1SIRT2SIRT3SIRT4SIRT5SIRT6SIRT7HDAC11
Genes (18): HDAC3, SIRT5, HDAC1, HDAC10, HDAC2, SIRT4, SIRT6, HDAC8, SIRT7, HDAC5, HDAC9, HDAC7, SIRT1, HDAC6, SIRT2, HDAC4, SIRT3, HDAC11
